Paper: PMC11204371
Gene lists read by software from the paper's tables and supplementary files (Rummagene). Names were converted to human gene symbols, whatever the organism studied; row order is not kept.

Column: ijms-25-06789.nxml-Table_2-PolyQ_Disease; ijms-25-06789.nxml-Table_3-PolyQ_Disease
Genes (8): ATN1, ATXN3, HTT, CACNA1A, ATXN1, AR, TBP, ATXN7
